Paper: PMC12479364 (part 1 of 4)
Gene lists read by software from the paper's tables and supplementary files (Rummagene). Names were converted to human gene symbols, whatever the organism studied; row order is not kept.

Column: 41590_2025_2258_MOESM2_ESM.xlsx-1_5_Tonsil_TFH_clusters-C1_vs_rest
Genes (247): AAK1, ACSL6, ACTB, ACTG1, ADA2, AHNAK, AMIGO2, ANK3, ANKRD34B, APOL6, ARHGDIB, ARL4C, ARMH1, ASCL2, ASF1B, ATF7IP, ATM, ATP2B4, BCL2L11, C1orf162, C4orf46, CCND2, CD2, CD27, CD28, CD3G, CD48, CD52, CD79A, CD84, CD8B2, CD99, CDKL2, CEBPA, CEMIP2, CEP55, CEP85, CITED2, CLDN16, CMTM7, CMTM8, CNN2, CRIM1, CRYBG1, CXXC5, DCBLD1, DUSP6, DUSP8, DYRK2, EIF4A1, EIF4E3, ELF1, EMB, EMID1, ETHE1, ETS1, EVI2B, F5, FAM241A, FAM3B, FBLN5, FBXO32, FEN1, FLOT1, FOS, FOXB1, FXYD1, FXYD5, FYB1, GBGT1, GBP5, GCNT4, GIMAP1, GIMAP2, GIMAP4, GIMAP5, GIMAP6, GIMAP7, GIMAP8, GINS2, GLIPR1, GNG4, GPR155, GPR171, GPR183, HAL, HES6, HEY1, HIGD2A, HLA-DQB1, HLA-DRB5, ICA1, ID2, IFITM1, IFITM2, IFNLR1, IGBP1, IGFBP4, IL1RAP, IL32, IL7R, INHBB, KIF15, KIF2C, KLRB1, LCP1, LIMA1, LIME1, LIMS1, LRRC20, LTB, LY96, LYN, MAF, MAFB, MALT1, MAP7, MTUS1, MYBL2, MYO1F, MYO5A, N4BP3, NCF1, NUDT16, P2RY8, PAGE5, PARP15, PASK, PDE4DIP, PEG10, PHTF2, PITPNM2, PLAAT4, PLAC8, PNRC1, POU3F1, PPP1CC, PPP2R5C, PRG4, PTGER4, PTHLH, PTMS, PTPN14, PTPRC, PVALB, RAB33A, RAC2, RACK1, RAD23B, RAPGEF6, RBL2, RESF1, RFX2, RGL4, RIMS4, RNF125, RNF144A, RNF19A, RPL10, RPL11, RPL13, RPL13A, RPL17, RPL18A, RPL19, RPL21, RPL23, RPL26, RPL27, RPL27A, RPL28, RPL3, RPL30, RPL34, RPL35A, RPL37, RPL41, RPL5, RPL7, RPLP1, RPS11, RPS12, RPS13, RPS14, RPS15, RPS15A, RPS2, RPS20, RPS21, RPS23, RPS25, RPS26, RPS27, RPS28, RPS29, RPS3, RPS6, RPS7, RPS8, S100A4, SAMHD1, SCML4, SELL, SENP7, SERTAD4, SESN1, SESN3, SFMBT2, SLA, SLAMF1, SLAMF6, SLC7A10, SLFN5, SNX6, SOX4, SPATA13, SSR2, ST8SIA1, STK17B, STOM, SYTL2, TBC1D4, TCF7, TGFBR2, THADA, TIMP1, TLK1, TLN1, TMEM123, TMEM200A, TNIK, TPR, TRIB2, TSPAN12, TTC39C, TUBA1B, TXNIP, UBASH3A, UHRF1, UTRN, WNK2, WWP1, YPEL1, ZFYVE28, ZNF726, ZNF891, ZYX

Column: 41590_2025_2258_MOESM2_ESM.xlsx-1_5_Tonsil_TFH_clusters-C2_vs_rest
Genes (1064): AAK1, ABCC1, ABHD14A, ABHD17A, ACSL5, ACTN1, ADGRF3, ADPGK, AFF1, AGAP9, AGO2, AIP, AKAP5, AKAP9, AKR7A2, ALCAM, ALDH9A1, ALKBH7, ALOX5AP, ANAPC11, ANAPC16, ANKLE2, ANKRD36, ANKRD36B, ANKRD36C, ANXA7, AP2M1, APAF1, APOL6, APOLD1, APRT, ARF5, ARHGAP21, ARHGAP5, ARHGDIB, ARL3, ARL4C, ARPC3, ARRB2, ARV1, ASCC3, ASCL2, ASF1A, ASH1L, ATF6, ATP2B4, ATP5F1D, ATP5F1E, ATP5IF1, ATP5MC2, ATP5ME, ATP5MG, ATP5MJ, ATP5MK, ATP5PB, ATP5PO, ATP6AP2, ATP6V0E1, ATP6V0E2, ATP6V1F, ATP6V1G1, ATP8B2, ATRAID, ATXN10, AURKA, AURKB, AUTS2, B2M, BBLN, BCAS4, BCL2, BCL6, BCLAF1, BDP1, BICD1, BICDL1, BIN1, BIRC5, BIRC6, BLOC1S1, BLOC1S2, BLOC1S4, BLTP1, BRCA2, BRD1, BRI3BP, BRIP1, BRK1, BTF3, BTG1, BTLA, C12orf57, C15orf61, C18orf32, C19orf53, C1orf50, C5orf15, CABIN1, CABLES2, CALML4, CAMK2N1, CAPN2, CASP8AP2, CASP9, CCDC146, CCDC167, CCDC28A, CCDC32, CCDC57, CCDC7, CCDC91, CCDC93, CCM2, CCND2, CCND3, CCNI, CCR4, CCR5, CCR6, CCR7, CCS, CD2, CD27, CD37, CD3D, CD3E, CD3G, CD40LG, CD52, CD53, CD79A, CD79B, CD81, CD83, CD8B, CD8B2, CDC25A, CDC42SE2, CDC6, CDCA5, CDCA7, CDHR3, CDK1, CDK5R1, CDT1, CDYL2, CEBPB, CELF2, CENPA, CENPE, CENPF, CEP152, CEP350, CEP55, CERS2, CFL1, CGAS, CH25H, CHAC2, CHCHD1, CHCHD2, CHCHD5, CHD1, CHD7, CHEK1, CHGB, CHI3L2, CHLSN, CHML, CHMP4A, CHMP5, CHST7, CHURC1, CIB1, CIMAP1B, CIP2A, CIRBP, CLDN1, CLEC11A, CLEC7A, CLIC1, CLNS1A, CLOCK, CLPP, CLTC, CMTM8, CNIH1, CNIH3, CNTLN, COA3, COMMD3, COMMD6, COPS4, COPS9, COPZ1, CORO1B, CORO1C, COTL1, COX14, COX4I1, COX5B, COX6A1, COX6B1, COX6C, COX7A2L, COX7C, COXFA4, CSF1, CSGALNACT2, CSK, CTDSPL2, CTPS1, CTSA, CTSD, CTTN, CUTA, CXCR4, CXXC5, CYB561D2, CYLD, CYTH1, CYTL1, DAB1, DAD1, DALRD3, DARS2, DBP, DCTN2, DCTN3, DDOST, DDT, DDX3X, DEGS2, DENND10, DEPDC1B, DHRS4L2, DHRS7, DIAPH1, DMAC1, DMTF1, DNAJC19, DNAJC4, DPM3, DTL, DUSP1, DUSP16, DUSP5, DYNLRB1, DYNLRB2, E2F3, EAPP, EBLN2, ECH1, ECHS1, ECI1, EDF1, EEF1A1, EEF1B2, EEF1D, EEF1G, EEIG2, EGR3, EHD1, EID1, EIF1, EIF3A, EIF3D, EIF3E, EIF3F, EIF3G, EIF3H, EIF3K, EIF3M, EIF4G1, ELOB, EMC6, EMC7, EMID1, EMP3, EP300, EPB41L2, EPHX2, EPN2, EPS8L2, ERCC1, ERH, ERP29, ESCO2, ESD, ETFB, EZH2, F5, FAM110A, FAM111B, FAM162A, FAM184A, FAM3B, FAM43A, FAM78B, FAM89B, FAU, FBLN5, FBXL15, FBXL6, FGF12, FIS1, FKBP11, FKBP5, FLNA, FLNB, FLT1, FLT3LG, FLYWCH2, FMC1, FNBP4, FRYL, FSBP, FST, FTL, FUOM, GABARAP, GABARAPL2, GADD45G, GBP1, GBP4, GBP5, GINS1, GLRX, GLS, GMPR2, GNAI2, GNAQ, GNG4, GNGT2, GOLGA4, GOLGB1, GPR183, GPR65, GPRIN3, GPSM3, GPX4, GRAMD4, GRHPR, GSTK1, GYPC, H1-3, H1-4, H1-5, H2AC11, H2AZ1, H3-3A, H3-3B, HDDC2, HEATR5A, HELB, HELLS, HERC5, HES4, HES6, HEY1, HIGD2A, HINT1, HINT2, HIVEP3, HLA-A, HLA-B, HLA-C, HLA-E, HMCES, HMGN3, HNRNPA1, HNRNPU, HPCAL1, HRH2, HSBP1L1, HSD17B11, HSP90AB1, HSPA12A, HSPD1, HSPH1, IARS1, ICA1, ICAM3, ICOS, IDH3G, IFI30, IFITM1, IFT27, IGBP1, IGFBP4, IL10, IL16, IL2RA, INAFM2, INHBB, INO80C, INPP4A, INVS, IPO7, IRF1, IRF4, ISCA2, ISCU, ISG20, ITGA4, ITGA6, ITGAE, ITGAL, ITGB7, ITM2A, ITM2B, JTB, JUNB, JUND, KANK2, KCNK5, KCTD17, KDELR1, KDELR2, KDM7A, KIAA0753, KIAA1671, KIF11, KLHL5, KMT2C, KNTC1, KRT10, KRTCAP2, L3MBTL3, LAG3, LAGE3, LAIR1, LAMTOR4, LAPTM4A, LAT, LCK, LCP1, LDLR, LDLRAD4, LENG1, LFNG, LHFPL6, LIMD2, LIMS2, LMAN2, LMNB1, LMO7, LPIN2, LRBA, LRRC20, LSM3, LSM6, LSP1, LTB, LYRM1, LYSET, MACF1, MAFB, MAGED2, MAGEH1, MAGI3, MALSU1, MAP2K2, MAP4, MAPK13, MARF1, MBP, MCM10, MCM4, MCM8, MCRIP1, MCUB, MDM2, MDN1, MEA1, MEAF6, MELK, METTL23, METTL5, MGST3, MIA2, MIB2, MICAL2, MICOS13, MKI67, MKKS, MOB4, MPC2, MPG, MPLKIP, MPRIP, MPST, MRFAP1, MRPL11, MRPL34, MRPL36, MRPL40, MRPL43, MRPS18B, MRPS21, MRPS33, MSH5, MSH6, MT-CYB, MT-ND3, MT-ND5, MT-ND6, MTHFD1, MTLN, MTURN, MTUS1, MTX2, MXD4, MYC, MYL6, MYL6B, MYO18A, MYO1F, MYSM1, N4BP3, NAA10, NAA38, NAALADL1, NACA, NAMPT, NBEAL2, NBPF15, NCAPD3, NCAPH, NCOR2, NDC80, NDUFA1, NDUFA13, NDUFA2, NDUFA3, NDUFA7, NDUFAF3, NDUFB1, NDUFB2, NDUFB4, NDUFB5, NDUFB7, NDUFB8, NDUFB9, NDUFC1, NDUFS7, NDUFS8, NEDD8, NEIL3, NETO2, NFIA, NFKB1, NFKBID, NFKBIZ, NFU1, NHERF1, NKTR, NME3, NMRK1, NOP14, NOP53, NOPCHAP1, NOTCH2NLC, NPAT, NR1D2, NR3C1, NR4A1, NRIP2, NSD2, NTRK3, NUCLEOLIN, NUDT22, NUFIP2, NUSAP1, OAZ1, OCEL1, OCIAD2, ODC1, ORAI3, OST4, OXLD1, OXNAD1, P2RX5, P2RY8, P3H2, PAICS, PARK7, PARP14, PARP15, PARPBP, PASK, PATJ, PCGF6, PCLAF, PCMT1, PCNX1, PCSK7, PDCD1, PDCD6, PDE4B, PDE9A, PDIA5, PEBP1, PEF1, PEPD, PET100, PEX16, PFDN5, PGAP1, PGLS, PGRMC1, PIBF1, PIEZO1, PIK3IP1, PIK3R1, PIK3R3, PIP4P2, PITHD1, PKP4, PLCG2, PLCXD2, PLEKHA3, PLEKHF1, PLK4, PMEPA1, PNKD, PNRC1, POLD4, POLR1G, POLR2F, POLR2G, POLR2I, POLR2J, POLR2K, POLR3GL, PON2, POP5, POU2AF1, PPDPF, PPP1R18, PPP2R2B, PPRC1, PRAF2, PRDM1, PREX1, PRF1, PRKAR2B, PRKCZ, PRKDC, PRKRA, PRPF18, PRR13, PRRC2C, PSENEN, PSMA5, PSMB1, PSMB3, PSMB4, PSMC5, PSME1, PSME4, PSMG2, PTGER4, PTMS, PTPN14, PTPRN2, PUF60, PUS7, PVALB, PYCR1, QPRT, R3HCC1, RAB11FIP1, RAB27A, RAB33A, RAB37, RAB5C, RAB9A, RAC2, RACK1, RAD51, RANBP2, RAP1A, RAPGEF1, RAPGEF6, RASGRP3, RASL11A, RASSF7, RBBP8, RBIS, RBM25, RCBTB2, RCN1, RCSD1, REL, RELCH, RELL1, REPIN1, REV3L, REX1BD, RFLNB, RGCC, RGS10, RHOB, RHOC, RHOH, RIF1, RNASEK, RNF168, RNF181, RNF213, RNF24, RNF5, RNF7, ROMO1, RORA, RPA2, RPIA, RPL10, RPL10A, RPL11, RPL12, RPL13, RPL13A, RPL14, RPL15, RPL17, RPL18, RPL18A, RPL19, RPL21, RPL22, RPL23, RPL23A, RPL24, RPL26, RPL27, RPL27A, RPL28, RPL29, RPL3, RPL30, RPL32, RPL34, RPL35, RPL35A, RPL36, RPL36AL, RPL37, RPL37A, RPL38, RPL39, RPL39L, RPL41, RPL5, RPL6, RPL7, RPL7A, RPL8, RPL9, RPLP1, RPLP2, RPS10, RPS11, RPS12, RPS13, RPS14, RPS15, RPS15A, RPS16, RPS18, RPS19, RPS2, RPS21, RPS23, RPS24, RPS25, RPS26, RPS27, RPS27A, RPS28, RPS29, RPS3, RPS3A, RPS4X, RPS5, RPS6, RPS6KA3, RPS6KB2, RPS7, RPS8, RPS9, RPSA, RRBP1, RRM2, RTL6, RTN4, RTP5, RTRAF, RUNX3, RWDD1, RWDD3, SACM1L, SAMHD1, SAYSD1, SCAND1, SCGB3A1, SCRN2, SDC4, SDHAF1, SDHAF2, SDHAF3, SDHD, SEC11A, SEC11C, SEC61B, SELENOF, SELENOT, SELENOW, SELPLG, SEPTIN9, SERF2, SERGEF, SERTAD2, SERTAD4, SESN1, SETD2, SETX, SF3B5, SF3B6, SFMBT2, SFPQ, SFT2D2, SGCE, SGO1, SGTB, SH2D1A, SH2D2A, SH3BGRL, SH3BGRL3, SH3YL1, SHARPIN, SHLD1, SHLD2, SIT1, SKP1, SLC16A1, SLC1A4, SLC20A1, SLC25A11, SLC25A14, SLC25A6, SLC2A3, SLC39A3, SLC41A3, SLC4A7, SLC52A2, SLC7A1, SLC7A10, SLC9A9, SLFN12L, SLFN5, SMAD1, SMARCA5, SMCHD1, SMCO4, SMDT1, SMIM26, SMPD3, SNAP47, SNAPIN, SNRPC, SNRPD2, SNRPN, SNTB1, SNX17, SOCS3, SORD, SOX6, SPAG16, SPAG5, SPAG7, SPAG9, SPCS1, SPCS2, SPEN, SPINK2, SPINT2, SPRY1, SPTBN1, SPTY2D1, SRGN, SRI, SRP14, SRP9, SRSF8, SRSF9, SSBP3, SSR2, SSTR3, SSU72, ST6GALNAC4, STARD4, STAT1, STIL, STMN1, STMP1, STT3B, STUB1, SUMO2, SUPT3H, SURF1, SUSD3, SVBP, SVIL, SWI5, SYF2, SYNCRIP, SYNE2, SYNJ1, SYNJ2, SYPL1, TAF10, TAF12, TAF4B, TAX1BP3, TBC1D10C, TBCB, TCEA2, TCEAL8, TCERG1, TCF7, TEFM, TET1, TET2, TFDP2, TFRC, THYN1, TIFA, TIGIT, TIMELESS, TK1, TMA7, TMBIM4, TMCO1, TMEM131L, TMEM134, TMEM179B, TMEM219, TMEM230, TMEM243, TMEM256, TMEM258, TMEM35B, TMEM59, TMEM9B, TMSB4X, TNFSF12, TNIK, TNIP3, TOMM20, TOMM6, TOMM7, TOP2A, TOPBP1, TOX, TOX2, TPGS1, TPM4, TPRKB, TPX2, TRAF3IP3, TRAPPC1, TRAPPC2, TRAPPC2L, TRAPPC4, TRAPPC6A, TRIM37, TRIM8, TRIP12, TRIR, TRMT112, TRPT1, TSC22D1, TSEN34, TSHZ2, TSSC4, TSTD1, TTK, TUBA4A, TUSC2, TUT4, TUT7, TXN2, TXNDC12, TXNIP, TXNL1, TYMP, TYMS, TZMP1, U2AF1L4, UBA52, UBA6, UBE2E3, UBE2I, UBL5, UBR2, UBR4, UBXN1, UCP2, UHRF1, UHRF2, UQCR10, UQCR11, UQCRB, UQCRH, USF2, USP36, USP45, USP48, UXT, VAMP5, VAMP8, VIM, VIPR2, VMA22, VPS13C, VPS28, WBP1, WDR83OS, WEE1, WNK2, WRN, XPO1, XRCC2, XXYLT1, YBEY, YEATS2, YIPF2, YIPF3, YPEL3, ZBED11, ZC3H12D, ZC3HAV1, ZCRB1, ZDBF2, ZDHHC12, ZFP36, ZFP36L2, ZNF267, ZNF276, ZNF292, ZNF32, ZNF326, ZNF428, ZNF445, ZNF524, ZNF580, ZNF688, ZNF703, ZNF775, ZNF891, ZNHIT1, ZNHIT3

Column: 41590_2025_2258_MOESM2_ESM.xlsx-1_5_Tonsil_TFH_clusters-C3_vs_rest
Genes (750): AAK1, ABCC1, ABHD17C, ABI1, ABI3, ABRACL, ABRAXAS1, ABTB3, ACSF3, ACVR2A, ADAM19, ADGRG1, ADORA2A, ADTRP, AFAP1, AFF1, AFF2, AFF3, AIF1, AIG1, AKAP5, AKNA, AKT3, ALDH3A2, ALOX5AP, ALPK1, AMIGO2, ANK1, ANK3, ANKRD13A, ANKRD34B, ANKRD35, ANKRD39, ANKS1B, ANTKMT, APBB1IP, APBB2, APLP2, APOL6, APPL2, AREG, ARHGAP10, ARHGAP30, ARHGEF12, ARHGEF35, ARHGEF6, ARID3A, ARID3B, ARID5A, ARL4C, ARL6IP5, ARMH1, ARPC1B, ARSG, ASAP1, ASB2, ASB7, ASCL2, ASPH, ASXL1, ATF6, ATM, ATP1A1, ATP2B4, ATP6V0A1, ATP6V1C2, ATP7A, ATP9A, ATXN7L1, AUTS2, B2M, B3GALNT2, BACC1, BATF, BBLN, BCL11B, BCL2, BCL2A1, BCL2L11, BCL6, BICDL1, BIRC5, BORCS5, BTG2, BTLA, BTNL9, BUB1, C12orf75, C14orf119, C1orf162, CACYBP, CADM1, CAMK1D, CAMK4, CARD16, CARS1, CASP1, CASP4, CASP8, CCDC107, CCDC12, CCDC28B, CCDC71L, CCDC88C, CCL20, CCND2, CCND3, CCR5, CCS, CCSAP, CD2, CD200, CD226, CD247, CD27, CD38, CD3D, CD3E, CD3G, CD4, CD40LG, CD59, CD7, CD81, CDHR3, CDIP1, CDK5R1, CDKL2, CDKN1A, CDKN1B, CDKN2A, CEACAM21, CEBPA, CELF2, CEP128, CEP44, CEP55, CEP57, CEP97, CERK, CFLAR, CHCHD10, CHD7, CHGB, CHST12, CHST2, CIB2, CIMAP1B, CITED2, CKLF, CLDN1, CLOCK, CMSS1, CNIH3, COA1, COL18A1, COL5A3, COMMD7, CORO1A, CORO1C, CORO7, COXFA4, CPA5, CPM, CPNE2, CPT1A, CPTP, CREB3L2, CREBL2, CRTC3, CRY1, CRYBG1, CSF1, CST7, CTLA4, CTSA, CTSC, CUTA, CXCL13, CXCR3, CXCR6, CYBA, CYRIB, DAB1, DARS1, DCBLD1, DDIT4, DECR1, DEF6, DENND10, DHRS7, DIP2A, DIPK1A, DNAJC1, DNPH1, DOHH, DOK2, DRAP1, DUSP16, DUSP4, DUSP5, DUSP6, DZIP3, E2F3, ECI2, EDN3, EFNA4, EID1, ELK4, ENTPD1, EPHX2, EPN2, EPSTI1, ERAP1, ESD, ESYT1, ETS1, ETS2, ETV7, EXD3, F2R, FAM107B, FAM114A2, FAM117B, FAM167A, FAM174B, FAM184A, FAM43A, FAM53B, FAM78B, FANCB, FANCC, FARS2, FAS, FBXO30, FBXO34, FCHSD2, FCMR, FGFR2, FHL1, FIRRM, FKBP5, FKTN, FLNA, FLOT1, FLT1, FNIP2, FOXB1, FOXP3, FOXP4, FRMD4B, FRY, FSCN1, FURIN, FUT7, FXYD7, FYCO1, FZD3, G3BP2, GALM, GALNT6, GAMT, GBP1, GBP5, GCNT4, GK, GKAP1, GMDS, GMFG, GNA15, GNGT2, GPHN, GPR155, GPR65, GPR68, GPRIN3, GRAMD1B, GRAMD4, GRK2, GSDMB, GSDMD, GTF2H5, GTF3C6, GZMM, H2AZ1, H4C3, HACD4, HAGHL, HAL, HAVCR2, HCST, HDAC4, HELB, HERPUD1, HES6, HEY1, HIP1, HIPK2, HLA-DRA, HLA-DRB1, HMGA1, HMGB3, HNRNPLL, HOOK1, HPCAL1, HRH2, HS3ST3B1, HSPA12A, HUWE1, HYI, ID2, IFI27L2, IGFBP4, IGFLR1, IKZF3, IL10, IL10RA, IL1R1, IL21, IL2RA, IL2RG, IL32, IL4, IL7R, INPP1, INPP4A, INPP4B, INPP5D, IQGAP2, IQSEC1, IRF1, IRF2, IRF2BP2, IRF4, ISG20, ITGA4, ITGB1, ITGB7, ITPRIPL2, JAZF1, JMY, KAT2B, KBTBD11, KCNK5, KCNQ5, KDM7A, KIF1B, KLRB1, LAG3, LAPTM5, LAT2, LAX1, LBH, LCK, LEF1, LFNG, LGALS3, LGMN, LHFPL2, LHFPL6, LIF, LIMA1, LIMS2, LLGL2, LMO7, LPAR6, LPP, LRBA, LRP12, LRRC2, LTB, LY96, LYN, LYST, MACF1, MAF, MALT1, MAML2, MAN1C1, MAP3K14, MAP3K5, MAP4K4, MAP4K5, MAP7, MAPK3, MAST4, MAT2B, MBIP, MBOAT1, MCC, MCL1, MCUB, MEF2D, METRN, MFSD6, MGST3, MIB1, MICAL2, MICAL3, MLKL, MPZL1, MRPL10, MT-ATP6, MT-CO3, MT-CYB, MT-ND2, MT-ND3, MT-ND4, MT-ND4L, MTSS1, MTURN, MTUS1, MXD4, MYADM, MYL6, MYO18A, MYO1D, MYO1F, MZB1, N4BP1, NAB1, NAMPT, NAP1L4, NBEAL2, NBL1, NCF1, NCF4, NCOA7, NCOR2, NDUFB2, NDUFV2, NEIL3, NETO2, NFATC1, NFIX, NFKBIZ, NHERF1, NINJ1, NLRP6, NPAS2, NPC1, NPDC1, NR3C2, NR4A2, NRIP1, NRIP2, NTRK3, NUAK2, NUBPL, NUSAP1, OAS1, ODC1, ODF2L, OGDH, OGT, OLFM2, ORMDL3, OSTF1, PAFAH1B3, PAK2, PAK3, PBXIP1, PCCA, PCYOX1L, PDE4B, PDLIM1, PDXK, PEAK1, PELI1, PFN1, PGGHG, PGM2L1, PHTF2, PIK3R3, PIK3R5, PIM2, PIP4K2A, PITPNM1, PITPNM2, PKM, PLAAT3, PLAAT4, PLAC8, PLAG1, PLCXD2, PLEKHA2, PLEKHF1, PLEKHO2, PLXND1, PM20D2, PMVK, POLH, PON2, POU2AF1, POU3F1, PPP1CC, PPP1R14B, PPP1R2, PRDM1, PRDM8, PRDX4, PREX1, PRR11, PRSS2, PSMG1, PTGES3, PTK2, PTMS, PTPN22, PTPN4, PTPRE, PTPRJ, PTTG1, PVALB, PYCR2, RAB20, RAB27A, RAB30, RAC2, RALGDS, RANBP2, RAPGEF1, RASAL3, RASGRF2, RASGRP1, RASSF5, RBMS1, RCBTB2, RCSD1, REEP5, RERE, RESF1, RFFL, RFLNB, RGL4, RGPD5, RGS1, RGS2, RHOF, RHPN1, RIMKLB, RNASEH2A, RNASEK, RNF144A, RNF149, RNF213, RORA, RPA1, RPA3, RPL36, RPL41, RPL8, RPS8, RTN4, RUFY3, RUNX2, RUNX3, S1PR4, SAMD9L, SAMHD1, SAMSN1, SASH3, SAT1, SCAND1, SCARB2, SCML1, SCML4, SCRN2, SDCBP, SEC11C, SELENON, SELPLG, SEMA4D, SEPTIN11, SERINC5, SERPINB1, SERPINB6, SERTAD2, SERTAD4, SESN1, SFI1, SFXN1, SGMS1, SGTB, SH2D2A, SH2D4A, SH3BP1, SHISA2, SIPA1L2, SIRPG, SKAP1, SLA2, SLAMF1, SLC16A6, SLC1A4, SLC29A1, SLC29A3, SLC2A3, SLC31A2, SLC35D2, SLC35E1, SLC40A1, SLC60A1, SLC7A10, SLC7A8, SLCO3A1, SLFN12L, SLFN13, SLFN5, SMAD7, SMAP2, SMARCA2, SMCHD1, SMIM43, SMYD3, SNTB1, SNX18, SNX29, SNX6, SNX9, SOCS1, SOCS3, SORL1, SOS2, SOX4, SOX6, SPATS2L, SPINK2, SPOCK2, SPRY1, SREBF2, SRGAP3, SSBP2, SSR4, ST6GALNAC4, ST8SIA1, STAT1, STAT2, STAT3, STING1, STK10, STK39, STMN3, STX7, SUB1, SYNE1, SYNJ2, SYT17, SYTL2, SYTL3, TAF4B, TAP1, TATDN3, TAX1BP1, TBC1D1, TBC1D2B, TBCA, TBL1X, TCF19, TCF7, TCTN3, TENT5C, TET1, TGIF1, THADA, THEMIS2, THOP1, TIFA, TIMP2, TMED8, TMEM116, TMEM154, TMEM237, TMEM38B, TMEM63A, TMEM97, TMSB10, TNFRSF14, TNFRSF18, TNFRSF1B, TNFRSF4, TNFSF14, TNFSF8, TNIP3, TOR1AIP2, TOX2, TP53I11, TPM4, TPT1, TRIB1, TRIM14, TRIM8, TRPV3, TSC22D1, TSHR, TSPAN12, TSPAN14, TTC12, TTC19, TTC24, TTC39C, TTLL4, TULP4, TWF2, TXLNB, TYMP, TZMP1, U2AF1L4, UBALD2, UBB, UBE2G1, UBL3, UCHL1, UCP2, UGP2, USP46, VAMP4, VAT1, VCF1, VDAC3, VDR, VEGFB, VIM, VNN2, VPS37B, WASHC3, WDFY2, WIPF1, WNK1, WNT10A, XBP1, XXYLT1, XYLT1, YBX3, YPEL3, ZBP1, ZBTB10, ZBTB38, ZC2HC1A, ZC3H12D, ZCCHC14, ZDBF2, ZFP36, ZFYVE9, ZNF101, ZNF441, ZNF652, ZNF844, ZSWIM7, ZWINT

Column: 41590_2025_2258_MOESM2_ESM.xlsx-1_5_Tonsil_TFH_clusters-C4_vs_rest
Genes (228): ACTG1, AFDN, AGMAT, AIF1, AKR1C3, ALDOC, ALOX5AP, ALPK2, APBA2, APBB2, ARHGAP5, ARL3, ARMH1, ATP1B1, BBLN, BCL11A, BCL2, BCL6, BIRC3, BIRC5, BRCA2, CA8, CCND2, CD19, CD27, CD40LG, CD52, CDKN1A, CEP55, CHD7, CHI3L2, CHML, CMTM7, CMTM8, CNOT6L, COL18A1, CORO1B, COTL1, CPM, CPNE2, CPNE7, CPT1A, CREM, CXCL13, CXCR5, CXXC5, CYCS, CYTH4, DIAPH3, DLGAP5, DTHD1, DUSP4, E2F2, ELL2, EMP3, ENTPD1, EPN2, ESCO2, FAM78B, FBLN7, FCRL5, FIRRM, FOXB1, FOXP1, FOXP3, FST, FYB1, FZD3, GADD45B, GAPDH, GBP2, GBP5, GCNT4, GDF7, GGH, GIMAP2, GIMAP4, GOLIM4, GYPC, H2AC16, H3C7, HACD1, HDDC2, HERPUD1, HES6, HEY1, HEYL, HLA-DMB, HLA-DPA1, HLA-DPB1, HLA-DQA1, HLA-DRA, HLA-DRB1, HLA-DRB5, HMGB2, ID3, IER5, IFITM1, IFITM2, IFNLR1, IGFBP4, IL16, IL2RA, IL7R, INAFM2, IRF2BP2, ITM2A, JUN, KCNK5, KDM5D, KIAA0319L, KIAA1671, KNL1, KPNA2, LCK, LDLRAD4, LHFPL6, LIMS1, LIMS2, LMO7, LPP, LY96, MAP3K8, MAST4, MCOLN2, MEF2A, MERTK, MND1, MTUS1, MXD4, MYBL2, NAMPT, NANS, NAP1L2, NEK2, NFATC1, NFKBIA, NFKBIZ, NPIPB15, NTRK3, NUCB2, NUSAP1, ORAI3, P2RX5, PASK, PAWR, PBK, PDCD1, PDE4B, PDE4D, PELI1, PGAP1, PGM2L1, PIM1, PLAC8, PMAIP1, PMEPA1, PON2, PPP1CC, PPP2R5C, PRDM1, PRKD3, PTMS, PTPN13, PTPRM, PVALB, QPRT, RAB30, RAC2, RACK1, RADX, RESF1, RETREG1, RGCC, RHOC, RNASET2, RPS24, RPS4X, RRM2, RUNX3, S100A4, SAXO2, SCARB2, SCGB3A1, SCML4, SELENON, SELENOW, SERPINB1, SERPINB6, SFMBT2, SKA1, SMCO4, SMPD3, SNX9, SPART, SRSF7, ST8SIA1, STAT1, SYNGR1, SYNJ2, SYTL3, TCF7, THADA, TIMP1, TK1, TMEM123, TMEM9B, TMIGD2, TNFAIP3, TNFSF14, TOX, TOX2, TPX2, TRIB2, TRIM8, TSPAN12, TSPAN14, TTC39C, UBALD2, UBE2C, VPS37B, XXYLT1, YPEL2, ZFP36L1, ZFY, ZNF117, ZNF708, ZNRF1

Column: 41590_2025_2258_MOESM2_ESM.xlsx-1_5_Tonsil_TFH_clusters-C5_vs_rest
Genes (1377): AAK1, ABCE1, ABCF1, ABI3, ABLIM1, ABRAXAS1, ABT1, ACAP1, ACSL4, ACSL6, ACTG1, ACTL6A, ACTN1, ACTR5, ADAM17, ADAM19, ADD3, ADGRE5, ADTRP, AFF1, AFTPH, AGAP2, AGFG1, AGPAT5, AHI1, AHR, AHSA1, AIF1, AIMP2, AK2, AK6, AKR1A1, ALG3, AMDHD1, AMIGO2, ANK3, ANKRD12, ANKRD13A, ANKRD34B, ANKRD36, ANO8, ANP32A, ANP32E, ANXA1, ANXA2R, ANXA7, AOAH, AP2M1, AP3S1, APBB2, APEX1, API5, APLP2, APOL3, APOL6, APOLD1, APRT, ARF6, ARHGAP10, ARHGAP11A, ARHGAP30, ARHGAP4, ARHGAP5, ARHGAP9, ARHGDIB, ARHGEF12, ARHGEF39, ARID3B, ARID4B, ARID5B, ARL4C, ARL6IP5, ARL8B, ARMCX6, ARRB2, ASAP1, ASCL2, ASPM, ATAD3A, ATG16L2, ATM, ATOX1, ATP11C, ATP13A3, ATP2A3, ATP2B4, ATP5MC1, ATP5MC3, ATP5ME, ATP5PB, ATP5PF, ATP6V0A1, ATP6V1C2, ATP6V1D, ATP8A1, ATP8B2, ATXN1, ATXN7, AURKB, AZIN1, B3GAT1, B3GNT2, BACC1, BAK1, BANF1, BATF, BCAT1, BCCIP, BCL10, BCL11B, BCL2, BCL2A1, BCL2L1, BCL2L11, BCL6, BCOR, BHLHE40, BIK, BIRC5, BRI3BP, BRK1, BTBD19, BTG1, BTG2, BTLA, BTN2A2, BTN3A1, BUB1, BZW1, BZW2, C11orf65, C11orf96, C12orf75, C1QBP, C1RL, C1orf162, C1orf198, C21orf58, C5orf15, CA8, CAB39, CALHM2, CALM2, CALM3, CALR, CAMK2G, CAMK4, CAPN2, CARD16, CARD8, CASD1, CASP1, CASP4, CASP8, CAV1, CBLB, CCDC47, CCDC6, CCDC86, CCL20, CCNB2, CCND1, CCNG2, CCNH, CCNYL1, CCR4, CCR6, CCR7, CCT2, CCT3, CCT5, CCT6A, CCT7, CD19, CD200, CD40LG, CD48, CD5, CD52, CD53, CD55, CD58, CD59, CD6, CD74, CD79A, CD81, CD82, CD8B, CD8B2, CDC14A, CDC25B, CDC45, CDCA7L, CDH2, CDHR3, CDK1, CDK2AP1, CDK6, CDKN1B, CDKN2AIP, CDKN2D, CDYL2, CEBPA, CEBPB, CEBPZ, CENPA, CENPE, CENPF, CEP128, CERS6, CFAP68, CHCHD2, CHD3, CHD4, CHGB, CHMP2A, CHMP6, CHMP7, CHST15, CIT, CITED2, CITED4, CKAP2L, CKLF, CLDN1, CLDN16, CLDND1, CLEC11A, CLEC19A, CLEC2B, CLEC7A, CLINT1, CLNS1A, CLOCK, CLPTM1L, CLSPN, CLTA, CLYBL, CMTM6, CMTM7, CMTM8, CNIH4, CNKSR3, CNN2, COA3, COG2, COMMD1, COPRS, COPZ1, CORO1A, CORO1B, COX19, COX6A1, COX6C, COX7B, COXFA4, CPM, CPNE7, CREB1, CRIM1, CRIP1, CROCC, CRTC3, CSF1, CSGALNACT2, CSKMT, CST7, CTLA4, CTR9, CTSC, CTSH, CTTN, CTU2, CUL1, CUTA, CXCL13, CXCR5, CXXC5, CYBB, DAD1, DBI, DCBLD1, DCK, DCTPP1, DCUN1D5, DDHD1, DDIT4, DDX10, DDX18, DDX21, DDX50, DDX60, DDX60L, DEF6, DEPDC1, DGKH, DGKZ, DHRS13, DKC1, DLGAP5, DMAC1, DMC1, DNAJA2, DNAJC8, DNTTIP1, DOCK10, DOCK11, DPEP2, DPM3, DRC8, DTD1, DTHD1, DUSP10, DUSP5, DYRK2, E2F8, EBNA1BP2, ECHS1, EEF1AKMT4, EEF1E1, EEIG1, EEIG2, EEPD1, EGR2, EGR3, EHBP1L1, EIF2AK2, EIF2S1, EIF4E3, EIF5A, EIF5B, EIF6, ELAPOR1, ELMO2, ELOB, EMG1, EMID1, EML4, EMP3, ENO1, ENOX2, EPB41, EPHX2, EPOP, EPS8, ERAP2, ERH, ESR2, ETF1, ETS1, EVI5, EVL, EXOSC5, EXOSC7, EZH2, EZR, F12, FABP5, FAM107B, FAM111A, FAM111B, FAM162A, FAM174C, FAM241A, FAM3B, FAM43A, FANCA, FANCC, FBXL5, FBXO33, FBXO5, FCRL5, FDX2, FEM1B, FGFR1, FILIP1L, FIS1, FKBP11, FKBP3, FLI1, FLNA, FLOT1, FLT1, FLT3LG, FNDC3B, FOS, FOSB, FOSL2, FOXM1, FOXP4, FRAT2, FRMD4A, FRMD6, FSCN1, FUBP1, FUT8, FXYD1, FXYD5, FXYD7, FYB1, FZD3, G3BP1, GABPB1, GABPB2, GADD45GIP1, GALNT1, GALNT2, GAS6, GATA3, GBGT1, GBP1, GBP2, GBP3, GBP5, GCA, GCNA, GCNT4, GCSAM, GDF11, GFOD1, GHITM, GIMAP1, GIMAP2, GIMAP4, GIMAP5, GIMAP6, GIMAP7, GIMAP8, GIT1, GLIPR1, GLIPR2, GLRX, GLUD1, GNAQ, GNAS, GNB5, GNG2, GNG4, GNG5, GNGT2, GNL3, GPATCH4, GPR108, GPR155, GPR171, GPR183, GPR19, GPR65, GPX4, GRAMD2B, GRAP2, GRK5, GRK6, GRSF1, GSDMD, GTF2H5, GTF3A, GTF3C1, GTPBP4, H1-1, H1-2, H2AC11, H2AC12, H2AC14, H2AC17, H2AC25, H2AC4, H2AC8, H2BC15, H2BC21, H2BC26, H2BC9, H3-3A, H3C1, H3C10, H3C2, H3C3, H3C4, H3C7, H3C8, H4C1, H4C15, H4C3, H4C9, HACD1, HAL, HAPLN3, HAUS4, HDAC7, HDDC2, HDIP1, HECA, HECTD4, HELB, HERC1, HES4, HES6, HEY1, HIF1A, HIVEP1, HIVEP3, HK1, HLA-A, HLA-B, HLA-C, HLA-DMA, HLA-DQA1, HLA-DQB1, HLA-DRA, HLA-DRB1, HLA-DRB5, HLA-F, HLF, HMGA1, HMGB2, HNRNPA3, HNRNPH2, HNRNPH3, HNRNPK, HNRNPLL, HNRNPM, HNRNPR, HOMER2, HPRT1, HSD17B10, HSD17B12, HSF5, HSP90AB1, HSPA12A, HSPA4, HSPA5, HTRA1, HYOU1, ICA1, ICOS, ID2, IDI1, IDS, IER2, IFI30, IFI44, IFI6, IFIT2, IFITM1, IFNGR1, IFRD2, IL10, IL12RB1, IL17RA, IL18R1, IL1RAP, IL21, IL21R, IL27RA, IL2RG, IL4, IL6ST, IL7R, ILF2, IMP4, INHBB, INO80C, INPP1, INPP4A, INPP5D, INPP5F, IRF1, IRF4, IRS2, ISCU, ISOC2, ITGB7, ITGB8, ITM2A, ITM2C, ITPR3, ITPRIP, JAK3, JAML, JARID2, JUN, JUNB, KANK2, KCNK5, KCNK6, KCTD17, KDELR2, KDM6B, KIF11, KIF20A, KIF21A, KIF21B, KIF23, KIF2C, KLF13, KLF2, KLHL3, KLRB1, KRTCAP2, KSR2, L2HGDH, LAMTOR3, LAMTOR5, LAPTM5, LARP1B, LAS1L, LBH, LDHA, LDLR, LDLRAP1, LEPROT, LETM2, LHFPL6, LIF, LIME1, LMO2, LMO4, LONRF1, LONRF2, LONRF3, LOXL1, LPAR2, LPCAT4, LPIN1, LPIN2, LPP, LRCH1, LRIG1, LRRC2, LRRC20, LRRC61, LRRC8B, LSM3, LTA, LTV1, LY9, LYN, LYST, MACF1, MAD2L1, MAF, MAFB, MAGEH1, MALT1, MAN1A1, MAN1C1, MANF, MAP1S, MAP2K6, MAP3K8, MAP7, MAPKAP1, MARF1, MAST3, MAST4, MBD2, MBP, MCM10, MCTP1, MEAK7, MEGF6, METTL1, METTL8, MEX3C, MFAP1, MGAT4A, MICAL2, MICOS13, MIF, MIMS2, MKI67, MLEC, MLKL, MLLT3, MMS22L, MND1, MORF4L1, MOSMO, MOV10, MPC2, MPRIP, MPZL1, MRPL12, MRPL14, MRPL15, MRPL17, MRPL20, MRPL21, MRPL24, MRPL3, MRPL36, MRPL4, MRPL51, MRPL52, MRPS12, MRPS14, MRPS23, MRPS28, MRPS34, MRPS35, MRPS6, MRPS7, MRTO4, MSI2, MSN, MT1E, MT1F, MT2A, MTCH2, MTFP1, MTHFD1L, MTLN, MTRR, MVB12A, MXD3, MYB, MYBBP1A, MYCBP2, MYL12A, MYO1E, MYO1F, MYO1G, MYO6, MZT2A, NAA20, NAB1, NAB2, NABP1, NAMPT, NANS, NBEA, NBEAL2, NBL1, NCALD, NCAPH, NCF1, NCKAP1, NCOA1, NCOA7, NCOR2, NDC80, NDFIP1, NDRG1, NDUFA1, NDUFA12, NDUFA13, NDUFA2, NDUFA6, NDUFB2, NDUFB3, NDUFB6, NDUFB7, NDUFB8, NDUFC1, NDUFS6, NETO2, NFATC1, NFIA, NFKB1, NFKB2, NFKBIA, NFKBID, NHP2, NHSL2, NIN, NINJ1, NLRC3, NLRP1, NMB, NME1, NMT2, NOL10, NOL7, NOLC1, NOP14, NOP16, NOP53, NOTCH1, NPIPB4, NPIPB5, NPM3, NPTN, NR1D2, NR2C2AP, NR3C1, NRM, NRP1, NTRK3, NUCB2, NUCLEOLIN, NUDC, NUDT7, NUFIP1, NUP88, NUSAP1, NUTF2, NXT1, OAS1, OBSCN, ODC1, ODF2L, OGFRL1, OLFM2, OSBPL3, OSBPL5, OTULINL, OXNAD1, P2RX7, P2RY8, P3H2, PABIR3, PABPC1, PAGE5, PAICS, PAK1, PAK1IP1, PAK2, PARK7, PARL, PARP10, PARP14, PARP15, PARP9, PBXIP1, PCED1B, PCLAF, PCNX2, PCSK1N, PDAP1, PDCD1, PDCD6, PDE3B, PDE4B, PDE4DIP, PDE7A, PDHA1, PDIA3, PDIA6, PDLIM1, PDLIM2, PEAK1, PEBP1, PEF1, PEG10, PER2, PET100, PEX2, PFDN2, PFDN6, PFN1, PGAM1, PGM1, PHACTR2, PHB1, PHC2, PHF6, PHTF2, PIDD1, PIEZO1, PIK3C2A, PIK3IP1, PIK3R5, PIM1, PINX1, PITPNM2, PKM, PLA2G15, PLA2G2C, PLAAT4, PLAC8, PLCL2, PLCXD1, PLEKHA3, PLEKHF1, PLEKHO1, PLK1, PLK4, PLP2, PLXDC1, PNO1, POLD2, POLR1B, POLR1G, POLR2H, POLR2K, POLR2L, POMP, PON2, POP5, POP7, POU2AF1, POU2F2, POU3F1, PPA1, PPAN, PPIB, PPIL1, PPP1CC, PPP1R12B, PPP1R14B, PPP1R15A, PPP1R18, PPP1R7, PPP2CA, PPP4R2, PRADC1, PRDM1, PRDM8, PRDX1, PRDX2, PRDX4, PRDX5, PREX1, PRG4, PRKAR2B, PRKCZ, PRKRA, PRMT1, PRMT9, PRNP, PROSER1, PRPF31, PRPF39, PSMA2, PSMA4, PSMA5, PSMA6, PSMA7, PSMB1, PSMB2, PSMB3, PSMB6, PSMD11, PSMD3, PSME3, PSMG1, PTCH1, PTCH2, PTGER4, PTHLH, PTMA, PTPN1, PTPN11, PTPN14, PTPRJ, PTRH1, PUM3, PUS7, PWP1, PXN, PYCARD, PYCR1, QPRT, RAB11FIP1, RAB20, RAB21, RAB27A, RAB30, RAB33A, RAB3GAP2, RAB3IP, RAB5C, RAD23B, RAD51, RAD54L, RAI2, RAN, RANBP1, RANGAP1, RAP1A, RASA1, RASA2, RASAL3, RASD1, RASGRP2, RASL11A, RBM19, RBM43, RBM8A, RCAN3, RCSD1, RDH10, REL, RELB, RELT, REPIN1, RESF1, RFFL, RFLNB, RGL4, RGS1, RGS14, RGS18, RGS19, RGS3, RHEB, RHOF, RHPN1, RILPL2, RIMS4, RIN3, RIOK1, RIOX2, RMND1, RNF144A, RNF166, RNF181, RNF19A, RNF213, RNF34, ROMO1, RORA, RPA3, RPF2, RPH3A, RPL13, RPL13A, RPL22L1, RPL36A, RPL37, RPL39, RPLP2, RPS12, RPS29, RPS6KA3, RRAS2, RRM2, RRP1, RRP15, RRP7A, RRP9, RRS1, RTP4, RTP5, RUBCN, RUNX3, S100A10, S100A4, S100A6, S1PR2, S1PR4, SAE1, SAMD9L, SAMHD1, SAMSN1, SAP25, SAP30, SARDH, SCCPDH, SCGB3A1, SCML1, SCML4, SDF2L1, SEC11C, SEC61B, SEH1L, SELENOH, SELENOT, SELL, SELPLG, SEM1, SEPTIN11, SEPTIN7, SERBP1, SERP2, SERPINB8, SERPINE2, SERTAD4, SESN2, SETD7, SF3B5, SF3B6, SFXN1, SGCE, SGPP2, SGTB, SH2D1A, SH2D3C, SH2D4A, SHCBP1, SHISA2, SHTN1, SIAH2, SIGIRR, SINHCAF, SIPA1L2, SKI, SKIC8, SLAMF1, SLC18B1, SLC25A46, SLC29A1, SLC2A3, SLC2A4RG, SLC35D2, SLC35G1, SLC38A2, SLC39A10, SLC46A3, SLC7A10, SLC7A5, SLC7A6, SLC7A8, SLFN11, SLFN12L, SLFN13, SLFN5, SLIRP, SMAD1, SMAGP, SMARCD3, SMARCE1, SMC5, SMCHD1, SMCO4, SMPD3, SMPDL3A, SMS, SMYD3, SNAP23, SNAP47, SND1, SNRPB, SNRPC, SNRPD1, SNRPE, SNRPG, SNRPN, SNTB1, SNU13, SNX11, SNX29, SNX6, SOCS1, SOCS3, SOD1, SORD, SOX4, SPAG9, SPCS1, SPCS2, SPECC1, SPECC1L, SPHK1, SPINK2, SPN, SPNS3, SPTBN1, SRD5A1, SREBF2, SRGN, SRM, SRP14, SRP9, SRPRB, ST3GAL1, ST8SIA4, STAM, STARD3NL, STAT1, STAT6, STING1, STK10, STK17A, STK17B, STK4, STMN3, STX11, SULT1A1, SUN2, SUPT4H1, SYNCRIP, SYNGR2, SYT11, SYT17, SYT5, SYTL1, SZRD1, TACC3, TAF10, TAGLN2, TANK, TARS3, TBC1D10C, TBC1D4, TBCC, TBL1X, TBL1XR1, TBXAS1, TC2N, TCEA1, TCTN1, TEAD1, TEDC2, TESPA1, TET1, TET2, TFDP2, TFRC, TGS1, THADA, THEMIS, THEMIS2, THOC1, THRA, TIAM1, TIAM2, TIGIT, TIMM13, TIMM23, TIMM8A, TIMM8B, TIMM9, TLR10, TM2D3, TM7SF3, TMC6, TMC8, TMCO1, TMED9, TMEM120B, TMEM141, TMEM156, TMEM200A, TMEM204, TMEM205, TMEM208, TMEM64, TMEM65, TMEM70, TMEM71, TMEM9B, TMIGD2, TMSB10, TNF, TNFAIP8, TNFRSF12A, TNFRSF13C, TNFRSF14, TNFRSF18, TNFRSF1A, TNFRSF1B, TNFRSF4, TNFRSF8, TNFSF10, TNFSF14, TNK2, TOMM22, TOMM40, TOMM5, TOMM6, TOP1, TOP2A, TOX, TOX2, TPD52L1, TPI1, TPK1, TPM4, TPP1, TPT1, TRAF3IP3, TRAFD1, TRAPPC4, TRAPPC5, TRAT1, TRDMT1, TRIB1, TRIB2, TRIM47, TRMT112, TRMT6, TRMT61A, TROAP, TRPV2, TSHR, TSLIG1, TSPAN12, TSPAN31, TSPAN5, TSPYL4, TSR1, TST, TSTD1, TTC39C, TTL, TUBA1A, TUBA4A, TUSC2, TXLNB, TXNDC11, TXNDC17, TXNDC5, TXNIP, TYW3, UBA7, UBALD2, UBASH3A, UBE2C, UBE2E3, UBE2G1, UBE2I, UBL5, UBR5, UCP2, UHRF1, UPP1, UQCR10, UQCR11, UQCRC2, UQCRQ, URB1, USP12, USP36, USP37, USP51, UST, UTP11, UTP14A, UTP18, UTP20, UTP25, VDAC1, VDR, VEZT, VIM, VOPP1, VSIR, WARS1, WDR36, WDR43, WDR46, WDR83OS, WDR90, WNK2, WNT10A, WSB2, XAF1, XRCC2, XRCC5, XRN2, XXYLT1, XYLT1, YBX1, YIF1A, YPEL2, YWHAQ, ZBP1, ZBTB46, ZBTB7A, ZC3H12A, ZC3H14, ZC3H7A, ZC3HAV1, ZFP36, ZFP36L2, ZFP91, ZFYVE28, ZFYVE9, ZMYM1, ZMYND8, ZNF106, ZNF180, ZNF281, ZNF331, ZNF445, ZNF580, ZNF593, ZNF611, ZNF652, ZNF706, ZNF737, ZNF821, ZNHIT2, ZNRD2, ZYX
